Paper: PMC10164699
Gene lists read by software from the paper's tables and supplementary files (Rummagene). Names were converted to human gene symbols, whatever the organism studied; row order is not kept.

Column: v1.xml-Table_3-Nearest_Gene
Genes (7): DDAH1 MON1B MT2A PCSK2 SCAND3 TBC1D13 TOGARAM2

Column: v1.xml-Table_4-GENE
Genes (12): ANKRD27 CAPN14 CLEC16A EMSY JAK2 MEAK7 PRKD3 RAD50 RORA SMAD3 TMEM182 TSLP
